Gene lists read by software from the paper's tables and supplementary files (Rummagene). Names were converted to human gene symbols, whatever the organism studied; row order is not kept.

Genes (1066): EBLN2, DGKQ, OGA, PRPF18, MARCHF7, KCNC1, RASA1, ARHGEF28, LRRTM4, AP1AR, SETX, ZNF200, GPR171, OFD1, THAP6, FIRRM, S100A1, USP50, CABYR, MACC1, TLN2, DUSP16, AGTPBP1, SNX5, FAM133B, NEFH, MAK, TAS2R46, GOLGA4, ZBTB41, ZBTB1, DTWD1, CCSAP, NBEAL1, DUS4L, ANKRD36C, EDEM3, SLC61A1, FSD1L, YEATS4, DNASE1, HNRNPA1L2, RMDN2, LIG4, YES1, IBTK, JAZF1, DNAH10, DPY19L2, SCN3A, PDE1B, ZFP62, KRTAP4-9, TRAPPC13, NOC3L, CFAP70, FHL3, TCERG1, FRAT2, MTBP, KIN, WDR24, BTAF1, ZNF780A, VPS50, TTC23, PTHLH, RABGGTB, YPEL2, PPM1E, ITPR1, CENPC, ZNF33A, RCVRN, ZNF850, C9orf85, NUBPL, DYRK1B, DHDH, TNNT1, PRSS21, FOXJ2, NPIPB3, CHD9, SETD3, CELF2, PRMT3, CHRM4, DEFA5, ARID4B, DIRAS1, RFESD, GEN1, SLC25A27, RUFY2, OGFR, CCR6, MAS1, ERI1, CCNT2, GPNMB, STK11, ITPKC, TIGD7, COL6A6, ZNF197, SUCO, TAGLN3, NOC4L, ITPR2, ART3, ATM, TMEM167A, FKBPL, EVA1B, MFSD8, FBXO43, ARL17B, TMEM236, ABHD17A, PRKAR1A, MYEF2, ARHGEF12, LAIR1, CEP43, KPNA1, DGKE, DUSP6, BRME1, ZNF724, CPSF4, CCDC18, USP3, HCFC2, HMBOX1, LUC7L3, FAM76B, TUBGCP3, ZNF429, TRMT13, PLAC1, KIF15, WDR17, SMYD3, C5, SLX4IP, KLHL28, AKAP8L, EML5, KLF12, CDK12, CCDC15, DNAH14, SLC35E4, VOPP1, HLCS, WNT10B, ESS2, TRPC5OS, TARBP1, CHCHD6, C1QTNF6, POLA1, ANHX, OGFOD3, PRAMEF2, GPCPD1, KCTD21, LINS1, ANKRD20A1, BIVM-ERCC5, TMOD4, ZZZ3, TSC22D3, GCNA, KDM5C, FAM227B, RBL1, MTERF1, SALL3, GTF2H3, DTNB, ZNF74, WRN, EFEMP1, CEP152, OSBPL2, TMEM267, ZNF675, SLC26A1, DPY19L4, GRIN2C, NBPF15, CEP192, AHI1, PC, SLC35G3, MIGA1, TEX264, ITGA10, BTBD9, PLCH2, PTAFR, CEMIP2, SPATC1L, SLC16A6, PRPS1L1, P2RY12, TRIP12, CDC42SE2, RPS6KC1, NPIPA1, ZNF189, GPR160, ZBTB35, FAHD2A, ATP13A3, TTC3, RIF1, CTBP2, PRP4K, BAD, PLAC9, CSAD, DUX5, ZSCAN5A, TRIM66, FAT3, GRAPL, ADRA2B, ELF1, DCSTAMP, SERINC2, CACNB3, LMBR1, CDH15, STAT4, KCNK1, ZNF195, CDNF, OGN, KIF27, BPGM, ULK1, ZNF737, CAPRIN2, PDE3B, JUNB, DMXL1, FLACC1, NUP98, PEX5L, GTPBP10, GTSF1L, GPR52, SLC4A7, VPS36, TPR, MON2, NBN, ATXN1, MIS18BP1, TIMM23B, UBL4A, HECTD2, SLC16A9, AXIN1, DET1, CLIP2, DIXDC1, EXTL2, OMA1, FBXO30, GM2A, GDAP1, ZNF816, BRIP1, ESCO1, ALOX5, SKIC3, IKZF4, CEP295, ESD, CST2, C20orf202, KRIT1, MAST4, STX16, UNC45A, OBP2A, NAIP, BRCA2, SNRNP25, CCDC14, TRNT1, CHDH, ADAMTS19, RAD51B, PAPOLB, THAP9, TTLL2, ZNF611, WDR93, EIF5B, RAD54B, MED12L, NUP88, NAP1L1, TMEM160, THOC1, PHF23, GSK3A, C12orf60, C14orf39, NHLRC3, SUV39H2, SLC25A45, FBXL4, SMPDL3B, MTLN, SCP2, LURAP1L, PGM3, ATP2B1, THAP8, CAPN1, PDE4DIP, KCNK15, PHKB, PGAP6, COP1, MRAS, DNAJC5G, PIK3CD, ATP6V1D, EHD4, TXNDC16, NEMF, MMP1, DOCK5, ZNF44, ZNF770, DUSP29, NPM2, SCNN1A, MAF1, LPAR6, ORMDL1, TGFBR3, ATG16L1, ZC2HC1A, SLF1, CYTIP, DOCK10, TASOR2, NR2C1, CFAP44, G2E3, KIAA0232, ABCA5, SPATA7, PTPRN, DNAJC5B, GALK2, SYNE2, CCDC191, ARRDC3, HLA-C, ZNF852, DNAJC27, ZDHHC21, ZNF26, MSH4, ITGB1BP2, ENDOG, SEPSECS, CARHSP1, XRCC5, TCTN1, TEX101, SLC26A4, ZNF461, MGAT4A, ENOSF1, MAP4, PUS7L, ZNF75A, HELLS, RTN4IP1, USP37, THADA, PPP1R21, BLM, ODF2L, TOPBP1, FRA10AC1, KIAA0930, MYC, PARG, PSMC6, TMEM168, IMMP2L, KIF3A, MTERF3, DNAI1, ANKRD49, NVL, CENPK, FLCN, TBC1D10B, DDX60, ITGB2, RAD21, SETDB2, LRRCC1, H1-6, MRE11, RAI14, HIGD2A, JAK2, NOSIP, TTF1, ARPP21, MNAT1, FHAD1, EXOC1, ZFP36L2, BUD31, ROCK2, SHPRH, BRAT1, DENND1C, PRICKLE3, CLEC4D, RNGTT, TNFSF13B, DNAJC21, SCAPER, SNX14, COG5, CDK5R2, DNAJC1, ADCY3, NDUFA10, ZNF224, TONSL, XRCC2, INCA1, CCDC7, PLGLB1, TTF2, ACOT12, DUSP21, STK33, CD247, RIPK3, UQCC5, HDAC4, TMTC3, RSPH4A, SASS6, AMIGO1, FBXO39, TPH1, ZNF594, ALDH1B1, KAT6B, KPNA6, ABR, PKLR, PRR5-ARHGAP8, NPM1, SENP6, DNAJC7, RGS13, EPG5, TMEM184B, EZH2, CLEC2D, GTF3C1, PSMB10, TMX3, LSM8, OSBPL3, FIBCD1, LRRC36, MEOX1, MAP2K7, MNS1, CCDC112, IQGAP2, DCLK1, STARD6, TMA16, TAF15, ADPRS, TAS2R5, OCIAD1, OTUD6B, AGPS, ZSCAN4, TLR6, MBNL2, SPRN, UTP15, ZRANB2, WDR5B, PLCD3, ANKRD36, EEF1AKMT2, MTFR2, TCEANC, NPIPB15, TNFSF13, KIAA0586, KPNA5, TSSC4, RBMS1, NAP1L2, RAPGEF5, PRPF39, FANCL, SPAAR, CCDC148, LMBRD2, GXYLT1, AP3B1, SNAPC2, MEN1, TRIM47, KBTBD2, CCDC88A, GYS1, CLOCK, CIP2A, ACAN, RAB24, PQBP1, RAB3D, C8orf89, DPP8, HLA-DQB1, WASHC4, ZBTB26, DNASE2, RICTOR, NR3C2, SPIC, CBX2, BCLAF3, PRMT9, DST, UBTD1, MAP1S, ATG4D, SCNN1B, ARL5A, RASA4, RASGEF1B, GPBAR1, HIPK1, LRRC37A, SLC25A36, FOXO1, PHLDA2, TCF15, ZNF708, LRRC63, FZD9, TBXAS1, MYO9A, MSH6, SF1, ZNF182, SENP7, GDF9, TKT, SECISBP2, SAV1, TBC1D24, ARL2, SLC38A9, TSGA10, ABCD3, CEP83, HIP1, BBS5, ZNF546, PIP4K2A, PYROXD1, TFPT, C2CD5, NMB, ASPDH, ZNF623, SYCP2, WAPL, UCK2, GATM, DBNDD2, PI3, ZFP69B, TAS2R4, AQP2, CPS1, MPHOSPH9, TPRA1, CLASP2, TNRC6B, SPSB1, PPP1R12A, SLF2, ZNF43, YTHDC2, TSPAN15, FAM117A, PITX1, SBK3, CENPT, SHISA9, TAS2R19, ZNF519, COMTD1, HCFC1R1, STXBP4, PDS5B, MSH3, ASAP1, CFAP157, CTSG, MARCHF8, FOXO6, ASCC3, MAP6D1, PRR19, TRAK2, GOLGA6L4, HYAL2, GYPC, FAM174B, GKAP1, SFPQ, HS3ST3B1, UBA5, TTC39B, ANGPTL4, ZNF440, PMS1, NABP1, GCNT4, SLC37A3, PEA15, RPAP2, OCLN, SLC16A1, ZKSCAN7, PTPN22, ZDHHC11B, FER, SCAF11, SMC1B, PUS10, TFB1M, DOCK3, KRABD5, NAA16, SMC6, MLLT3, THY1, CEP85L, TERF1, TIGD2, SESTD1, ATAD2B, FAM135A, MEIOSIN, CPTP, NACC1, RPE, IFT88, C2CD4A, ZNF146, PCNX4, HIBCH, AP4S1, CDK17, SPTLC1, CD58, PABIR2, IFT80, SCN8A, POLG2, ELOVL3, C9orf72, PPIL6, SLC29A4, N4BP2, HSP90B1, DCAF15, SLC39A10, TRPM7, DUX4, AURKAIP1, SLC25A23, EID3, MBTD1, TTC1, ZNF830, TMEM161B, NUP35, NFXL1, STIM2, ERCC8, UBR5, PLEKHA5, TRIM27, NAPEPLD, MSH2, ADAMTS6, MAS1L, LTN1, PRKCA, AKAP6, RNPC3, RPS19BP1, ATXN2L, LRIT3, OTUB2, NFATC1, ATN1, THAP11, R3HDM1, CEP128, CLDN12, PRPF19, ZGRF1, CNTF, ADPRM, PTBP2, ZNF12, NOL6, GATA2, ZNF562, DDX18, CLHC1, PGAP1, PIAS3, NHERF2, PDZD4, RRH, ZNF467, BMP7, ABHD14B, QRSL1, PSG3, ZDHHC11, CEP44, CFAP90, CSTF2T, CYP2W1, SPRR4, ATPSCKMT, ZNF510, ZNF610, MPST, LRRC20, ICE2, CCNB3, PHF20L1, RNMT, EOGT, SLC7A4, CYP4V2, ACAD11, ATG7, FTMT, NPAT, SH2B2, CATSPERT, IKZF3, AGAP4, HDLBP, DNAH6, ZNF385A, HOXC13, KCTD3, CFAP74, FFAR3, TSC1, YBX1, SMAP1, ZNF267, ETV1, RECQL, ZNF408, DNAH5, ARHGAP11B, ARC, MTM1, RANBP3, DDR2, USP24, CEP95, CWF19L2, LCP2, LETMD1, DENND4A, SOS2, CHST10, CPAP, TP53INP2, BICDL2, CCDC185, BOK, EFHD1, TIAL1, ZMAT1, TMEM143, SNRPB, SLC30A2, EPC2, CCNH, KNTC1, MAN2A1, ZFYVE16, WDR11, SGK3, POLI, SMIM8, RNF32, CLSPN, C6orf132, BIRC3, ADAM8, CCDC144A, UCN3, WDHD1, BKGD, MTMR6, RASA2, SMG1, PPP1R12C, NMNAT3, NEK1, ZFP30, A3GALT2, LCN2, ZNF888, CHD7, RBM39, NAPG, TMEM141, NANOG, SERINC5, ZFC3H1, USP48, PAXBP1, SIRT2, USP9X, KLKB1, NFKBIB, ANKRD36B, HCN4, CALCA, TBC1D32, MTG2, EEA1, SNX17, PITPNB, FCGR2A, SMIM10L2A, FGF9, MAP3K1, AADACL3, LY6G6D, PKD2, ACTL10, ANKRD12, ERBB2, FANCB, AMY2A, ZNF574, ODR4, DEPDC4, POLR1F, BBS7, NSUN6, SH3YL1, THRAP3, OCRL, HIC1, ENPP1, BIRC6, ZNF493, GPR65, MGA, STXBP5L, ZNF638, PSPN, ZNF260, HHAT, RNF208, HES6, LSM6, JMJD1C, RPP25, KIDINS220, TASP1, DDX60L, RPAP3, TM2D1, NRARP, TRPT1, ROBO2, DNA2, TFR2, GTF2H1, DCAF17, BCLAF1, PLEKHF1, AP1S1, VPS13C, TMEM218, CDKAL1, IRGM, ENTREP3, SENP5, SYNGR4, DGKD, ARHGAP15, FBXO38, NCR2, LCORL, NPIPB11, FAM47B, SPOUT1, NKTR, TRNP1, GCC2, PKP4, TUT7, TRA2A, FAM91A1, ANKRD28, RAD54L, MEI1, SLC25A26, NSUN3, SEC61A2, KRTAP5-6, EHD1, PTCD2, ARHGEF38, ACIN1, POLQ, BLTP1, NAIF1, ZNF91, SLC15A2, HLTF, EFHC1, MYSM1, CUL4A, PARP15, EDRF1, OSBPL1A, CEP135, TPK1, RBM26, ETNK2, MIA2, NAPB, CD300A, BACH2, PIK3C3, PCSK2, HDHD5, C14orf132, CDC42EP3, KIFAP3, KLHL3, KATNAL1, ANLN, RETN, DMXL2, FCN1, PCSK5, SLC7A11, GTF3C3, ADCY2, NPIPB4, SLC38A6, ZNF780B, CLK4, PPIP5K2, CATSPER2, TRIM34, YLPM1, AGBL3, MAML3, TPP2, SECISBP2L, CHST11, CYP2D6, HDHD3, SNX19, USP45, ERMP1, SMCHD1, AGBL2, ZNF414, ZNF816-ZNF321P, ZMYM5, CHP2, HAGHL, EXPH5, PRDM10, SOX21, INPP5D, RANBP2, ING1, UBE2Q2, BRWD1, ZNF101, NPW, PIK3C2A, ZNF439, COL6A2, ATR, ZNF397, RFNG, QSOX1, ZNF273, COL28A1, POGZ, PFKFB3, HIVEP1, OPA3, VPS54, ZNF84, SREK1, FANCM, ZNF181, ZNF14, NF1, ZSWIM9, TAS2R31, PTPN4, PHACTR2, DPPA5, PCM1, EMCN, FAM78A, PLA2G12A, DHCR7, ZNF573, CHRFAM7A, OPA1, POC5, CHD1, MMS22L, ARAP2, EFCAB11, PLOD2, SAMD15, VPS13A
Column: mmc3.xlsx-Sheet1-Gene_Symbol

Paper: PMC13125699
